Paper: PMC11963915 (part 1 of 2)
Source: Rummagene, which extracts columns of genes from supplementary tables. Genes are given as human symbols even where the study used another organism, and not in the table's order.

Column: JAH3-13-e035008-s001.pdf-0-Assay
Genes (28): AGER, AIF1, AKR7L, APOM, ATP6V1G2, BAG6, BRD2, C2, CDSN, CFB, DDR1, DXO, HLA-DRA, HLA-E, HSPA1A, KIR2DL2, KIR2DS4, LILRA3, LTA, MLN, MOG, MPIG6B, MYL11, PECAM1, PNLIPRP2, PRSS2, TNF, TNXB

Column: JAH3-13-e035008-s001.pdf-1-FKBPL
Genes (33): ACE2, ADGRG2, AIFM1, ATG4A, ATP6AP2, BGN, CD40LG, CD99, CD99L2, CETN2, CHRDL1, CSF2RA, EDA2R, F9, FMR1, GPKOW, HLA-A, IDS, IKBKG, IL13RA1, IL3RA, LTB, MUCL3, PFDN6, RGL2, RNF5, SKIC2, SLC44A4, SYNGAP1, TAP1, TRIM26, TRIM40, WDR46

Column: JAH3-13-e035008-s001.pdf-2-IRAK1
Genes (33): AMOT, ARAF, ARMCX2, ATP1B4, BEX3, C1GALT1C1, CDKL5, CFP, CHM, DDX53, DIPK2B, DMD, DYNLT3, EIF1AX, ENOX2, FGF16, ITGB1BP2, ITM2A, L1CAM, LAMP2, MAGED1, PLXNB3, PQBP1, RP2, SH2D1A, SLITRK2, TBL1X, TIMP1, VEGFD, VSIG4, WAS, XG, XPNPEP2

Column: JAH3-13-e035008-s001.pdf-3-FRMD7
Genes (33): GAGE2A, GLA, GPR101, H2AP, HDAC8, HEPH, HS6ST2, IGBP1, IL13RA2, IL2RG, MAGEA3, MCTS1, MORF4L2, NAA10, NUDT10, OFD1, OGT, OPHN1, POF1B, RAB33A, RAB39B, RPGR, S100G, SAT1, SERPINA7, SMS, SRPX, SYAP1, SYTL4, TIMM8A, TSPAN7, XIAP, ZNF75D

Column: JAH3-13-e035008-s001.pdf-5-exposure
Genes (30): ACP5, ACP6, ACVRL1, ADA, ADAM15, ADAM22, ADAM23, ADAMTS13, ADAMTS8, ADGRB3, ALDH3A1, ALPP, AMN, ANG, ANGPTL1, ANGPTL4, ANGPTL7, ANPEP, AOC3, APOH, ARSA, ARSB, ART3, ASAH2, B4GALT1, BLMH, BPIFB1, BST1, BTC, BTN3A2

Column: JAH3-13-e035008-s001.pdf-6-C1QA; JAH3-13-e035008-s001.pdf-25-C1QA
Genes (30): CA4, CA5A, CA6, CAPG, CCL13, CCL14, CCL15, CCL16, CCL17, CCL18, CCL23, CCL24, CCL25, CCL3, CCL8, CCN3, CCN4, CCS, CD109, CD14, CD160, CD164, CD177, CD200R1, CD207, CD209, CD244, CD274, CD276, CD300C

Column: JAH3-13-e035008-s001.pdf-7-CD300E; JAH3-13-e035008-s001.pdf-26-CD300E
Genes (28): CD300LF, CD302, CD33, CD38, CD4, CD40, CD55, CD6, CD70, CDH15, CDH6, CDHR5, CEACAM1, CEACAM21, CES1, CGREF1, CHGB, CHI3L1, CHIT1, CHL1, CHRDL2, CLEC10A, CLEC5A, CLEC7A, CLMP, CLPS, CLSTN2, CLUL1

Column: JAH3-13-e035008-s001.pdf-8-CNDP1; JAH3-13-e035008-s001.pdf-27-CNDP1
Genes (31): CNTN1, CNTN2, CNTN3, CNTN4, CNTN5, CNTNAP2, COLEC12, COMT, CPA2, CPPED1, CPVL, CPXM1, CRELD2, CRHBP, CRISP2, CRNN, CRTAM, CST3, CST5, CST7, CSTB, CTRB1, CTRC, CTSC, CTSD, CTSH, CTSS, CX3CL1, CXCL1, CXCL11, CXCL5

Column: JAH3-13-e035008-s001.pdf-9-CXCL6; JAH3-13-e035008-s001.pdf-28-CXCL6
Genes (29): DKKL1, DLK1, DPEP1, DPEP2, DPP7, DSG3, EFNA1, ENPP5, ENPP7, ENTPD5, ERBB2, F7, FAM3B, FAS, FCAR, FCER2, FCGR2A, FCGR2B, FCGR3B, FCN2, FCRL1, FCRL2, FCRL3, FCRL5, FCRL6, FCRLB, FETUB, FGF2, RIGI

Column: JAH3-13-e035008-s001.pdf-10-FGF5; JAH3-13-e035008-s001.pdf-29-FGF5
Genes (32): FKBP1B, FLRT2, FOLR3, FRZB, FUCA1, FUT8, GALNT10, GALNT3, GAS6, GBP4, GCNT1, GDF15, GFRA1, GFRA2, GFRA3, GGH, GGT5, GLRX, GNLY, GP6, GPC5, GPR37, GSTA1, GSTA3, GZMB, HAVCR1, HBQ1, HDGF, HNMT, HPCAL1, HPGDS, HS3ST3B1

Column: JAH3-13-e035008-s001.pdf-11-HSPB1; JAH3-13-e035008-s001.pdf-30-HSPB1
Genes (31): ICAM1, ICAM3, ICAM5, ICOSLG, IDUA, IFNGR2, IGFBP3, IGFBP7, IGFBPL1, IL10RB, IL12B, IL12RB1, IL15RA, IL16, IL17D, IL17RA, IL17RB, IL18, IL18R1, IL1RAP, IL2RA, IL32, IL33R, IL36R, IL4R, IL5RA, IL6R, IL7R, ISLR2, ITGB6, KAZALD1

Column: JAH3-13-e035008-s001.pdf-12-KIR3DL1; JAH3-13-e035008-s001.pdf-31-KIR3DL1
Genes (31): KIR3DL1, KLB, KLK10, KLK12, KLK13, KLK14, KLK4, KLK8, KLRD1, KYNU, LAIR1, LAIR2, LAYN, LBP, LEFTY2, LGALS3, LGALS8, LGALS9, LHPP, LILRA2, LILRB1, LILRB2, LILRB5, LRIG1, LRP11, LRPAP1, LRRC25, LRRN1, LTBP3, LY6D, LY75

Column: JAH3-13-e035008-s001.pdf-13-LY9; JAH3-13-e035008-s001.pdf-32-LY9
Genes (31): LYPD3, LYPD8, MATN2, MATN3, MDGA1, MEGF10, MEGF9, MEP1B, MERTK, MFGE8, MGMT, MIA, MMP12, MPI, MSLN, MSMB, MSR1, MYOC, NAAA, NCAM1, NCAM2, NFASC, NID2, NPTX1, NPTXR, NRCAM, NRP1, NT5E, NUCB2, NUDT2, OBP2B

Column: JAH3-13-e035008-s001.pdf-14-ODAM; JAH3-13-e035008-s001.pdf-33-ODAM
Genes (32): OGN, OSCAR, OSMR, OXT, PAEP, PAM, PBLD, PCSK9, PDCD1LG2, PDCD6, PDGFRA, PDGFRB, PEAR1, PIK3IP1, PILRA, PILRB, PLA2G2A, PLXDC1, PLXNB2, PM20D1, PODXL, PON2, PPCDC, PRELP, PROC, PROK1, PRTG, PRTN3, PSG1, PSMD9, PTGDS, PVALB

Column: JAH3-13-e035008-s001.pdf-15-PVR; JAH3-13-e035008-s001.pdf-34-PVR
Genes (31): PXN, QDPR, QPCT, RARRES1, REG1B, RET, RNASET2, ROR1, S100P, SCARA5, SCARF1, SCARF2, SCG3, SCGB1A1, SELPLG, SERPINA11, SERPINA12, SERPINA9, SFTPA2, SFTPD, SHMT1, SIGLEC10, SIGLEC5, SIGLEC6, SIGLEC9, SIRPA, SIRPB1, SLAMF7, SMOC2, SMPD1, SMPDL3A

Column: JAH3-13-e035008-s001.pdf-16-SNCG; JAH3-13-e035008-s001.pdf-35-SNCG
Genes (31): CRIPTO, SORCS2, SPARCL1, SPINK1, SPINK4, SPINK5, SPINK6, SSC5D, ST6GAL1, SUSD2, TACSTD2, TBC1D17, TCN2, TEK, TFPI, TGFBI, THBS2, THOP1, TIMP3, TIMP4, TLR3, TMPRSS5, TNFRSF10A, TNFRSF10B, TNFRSF11A, TNFRSF13C, TNFRSF6B, TNFSF12, TNFSF13, TPSAB1, TXNDC15

Column: JAH3-13-e035008-s001.pdf-17-TYRO3; JAH3-13-e035008-s001.pdf-36-TYRO3
Genes (30): AAMDC, ABO, ACE, ACHE, ACP1, ADAMTSL5, ADGRD1, AFAP1, AGT, AHSG, AIF1L, ANXA2, APCS, APOBR, APOC1, APOE, ARHGEF10, ULBP2, UMOD, VCAN, VEGFA, VMO1, VNN2, VSTM1, VSTM2L, VWC2, WFDC12, WFIKKN1, WFIKKN2, XCL1

Column: JAH3-13-e035008-s001.pdf-18-ARHGEF5; JAH3-13-e035008-s001.pdf-37-ARHGEF5
Genes (32): ASAH1, ASRGL1, ATXN3, B3GNT7, BCHE, BCL2, BPIFB2, BRSK2, BTD, C1QTNF9, C1R, C7, C8B, CD101, CD226, CD300A, CD36, CD80, CDA, CEACAM16, CELSR2, CFH, CFHR2, CFHR4, CFHR5, CHCHD6, CHLSN, CILP, CLEC12A, CLEC4M, CLGN, COCH

Column: JAH3-13-e035008-s001.pdf-19-COL28A1; JAH3-13-e035008-s001.pdf-38-COL28A1
Genes (31): COL2A1, CPA4, CPB2, CR1, CRELD1, CRISP3, CRYGD, CRYM, CSF2RB, CST1, CTBS, CYTL1, DAPK2, DBH, DHRS4L2, DRC8, ECHDC3, ECI2, ECM1, EFHD1, EGFLAM, EPPK1, F11, F12, F13B, FAM171B, FAM20A, FAM3D, FCAMR, FCN1, FGFBP2

Column: JAH3-13-e035008-s001.pdf-20-FGFR4; JAH3-13-e035008-s001.pdf-39-FGFR4
Genes (31): FGL1, FN1, FNDC1, GASK1A, GC, GFRAL, GGACT, GHR, GIMAP7, GPIHBP1, GRIK2, GRP, GSN, GSTT2B, HBZ, HDDC2, HMCN2, HRG, HSBP1, HSD17B14, HSDL2, IFI30, IFNAR1, IGSF9, IL31RA, ITGA2, ITGBL1, ITIH4, ITPA, KHK, KIAA0319

Column: JAH3-13-e035008-s001.pdf-21-KLK7; JAH3-13-e035008-s001.pdf-40-KLK7
Genes (32): C1orf56, C6orf58, KLKB1, KLRK1, LAMB1, LCN15, LECT2, LILRA6, LPA, LRG1, LRRC37A2, MAN2B2, MANSC4, MBL2, MELTF, MOCS2, MRI1, MST1, MTHFSD, MUC2, NAGPA, NAPRT, NMI, NPHS1, NPTX2, OLFM4, PCDH12, PCDHB15, PCSK7, PDIA5, PDZD2, PECR

Column: JAH3-13-e035008-s001.pdf-22-PENK; JAH3-13-e035008-s001.pdf-41-PENK
Genes (31): PEPD, PER3, PGLYRP2, PGLYRP4, PI16, PINLYP, PLB1, PON1, PROCR, PRR4, PRSS53, PSAPL1, PSCA, PTGR1, PTPRB, PTPRH, PYDC1, REG3G, RIDA, RNASE1, RNASE10, RNASE4, RNASE6, SAA4, SAT2, SBSN, SCN4B, SDK2, SELL, SERPINA4, SERPINE2

Column: JAH3-13-e035008-s001.pdf-23-SERPINF1; JAH3-13-e035008-s001.pdf-42-SERPINF1
Genes (31): SERPINI1, SGSH, SIGLEC8, SLURP1, SNX15, SOD3, SPAG1, SPINK2, SPINK8, STAB2, STX7, SUGP1, SUSD4, SUSD5, TCN1, TCTN3, TF, TGOLN2, THTPA, TMEM132A, TNN, TOR1AIP1, TP53I3, TPK1, TPSD1, TREH, TSPAN8, TTF2, UROD, VIT, VNN1

Column: JAH3-13-e035008-s001.pdf-24-VSIG10
Genes (32): ACP5, ACP6, ACVRL1, ADA, ADAM15, ADAM22, ADAM23, ADAMTS13, ADAMTS8, ADGRB3, ALDH3A1, ALPP, AMN, ANG, ANGPTL1, ANGPTL4, ANGPTL7, ANPEP, AOC3, APOH, ARSA, ARSB, ART3, ASAH2, B4GALT1, BLMH, BPIFB1, BST1, BTC, BTN3A2, ZFYVE19, ZP3

Column: JAH3-13-e035008-s001.pdf-43-VSIG10
Genes (32): ACP5, ACP6, ACVRL1, ADA, ADAM15, ADAM22, ADAM23, ADAM8, ADAMTS13, ADAMTS8, ADGRB3, ALDH3A1, ALPP, AMN, AMY2A, AMY2B, ANG, ANGPTL1, ANGPTL3, ANGPTL4, ANGPTL7, ANPEP, AOC3, APOH, ARSA, ARSB, ART3, ASAH2, B4GALT1, BLMH, ZFYVE19, ZP3

Column: JAH3-13-e035008-s001.pdf-44-BPIFB1
Genes (30): BST1, BTC, BTN3A2, C1QA, CA12, CA13, CA4, CA5A, CA6, CAPG, CCL13, CCL14, CCL15, CCL16, CCL17, CCL18, CCL23, CCL24, CCL25, CCL3, CCL5, CCL8, CCN3, CCN4, CCS, CD109, CD14, CD160, CD164, CD177

Column: JAH3-13-e035008-s001.pdf-45-CD200R1
Genes (28): CD207, CD209, CD244, CD274, CD276, CD300C, CD300E, CD300LF, CD302, CD33, CD38, CD4, CD40, CD48, CD55, CD6, CD70, CDH15, CDH6, CDHR5, CEACAM1, CEACAM21, CES1, CGREF1, CHGB, CHI3L1, CHIT1, CHL1

Column: JAH3-13-e035008-s001.pdf-46-CHRDL2
Genes (32): CLEC10A, CLEC5A, CLEC7A, CLMP, CLPS, CLSTN2, CLUL1, CNDP1, CNTN1, CNTN2, CNTN3, CNTN4, CNTN5, CNTNAP2, COLEC12, COMT, CPA2, CPPED1, CPVL, CPXM1, CREG1, CRELD2, CRHBP, CRISP2, CRNN, CRTAM, CST3, CST5, CST7, CSTB, CTRB1, CTRC

Column: JAH3-13-e035008-s001.pdf-47-CTSB
Genes (29): CTSC, CTSD, CTSH, CTSS, CX3CL1, CXCL1, CXCL11, CXCL5, CXCL6, DKK3, DKKL1, DLK1, DPEP1, DPEP2, DPP7, DPT, DSG3, EDAR, EFNA1, ENPP5, ENPP7, ENTPD5, ERBB2, F7, FAM3B, FAS, FCAR, FCER2, RIGI

Column: JAH3-13-e035008-s001.pdf-48-FCGR2A
Genes (29): FCGR2B, FCGR3B, FCN2, FCRL1, FCRL2, FCRL3, FCRL5, FCRL6, FCRLB, FETUB, FGF2, FGF5, FKBP1B, FLRT2, FOLR3, FRZB, FUCA1, FUT8, GALNT10, GALNT3, GAS6, GBP4, GCNT1, GDF15, GFRA1, GFRA2, GFRA3, GGH, GGT5

Column: JAH3-13-e035008-s001.pdf-49-GLRX
Genes (32): GNLY, GP6, GPC5, GPR37, GSTA1, GSTA3, GZMB, HAVCR1, HBQ1, HDGF, HNMT, HPCAL1, HPGDS, HS3ST3B1, HSPB1, ICAM1, ICAM3, ICAM5, ICOSLG, IDI2, IDUA, IFNGR2, IGF2R, IGFBP3, IGFBP7, IGFBPL1, IL10RB, IL12B, IL12RB1, IL15RA, IL16, IL17D

Column: JAH3-13-e035008-s001.pdf-50-IL17RA
Genes (31): IL17RB, IL18, IL18R1, IL19, IL1R1, IL1R2, IL1RAP, IL1RN, IL2RA, IL32, IL33R, IL34, IL36R, IL4R, IL5RA, IL6R, IL7R, ISLR2, ITGB6, KAZALD1, KIR3DL1, KLB, KLK10, KLK12, KLK13, KLK14, KLK4, KLK8, KLRD1, KYNU, LAIR1

Column: JAH3-13-e035008-s001.pdf-51-LAIR2
Genes (29): LAIR2, LAYN, LBP, LEFTY2, LGALS3, LGALS8, LGALS9, LHPP, LILRA2, LILRB1, LILRB2, LILRB5, LRIG1, LRP11, LRPAP1, LRRC25, LRRN1, LTBP3, LY6D, LY75, LY9, LYPD3, LYPD8, MATN2, MATN3, MDGA1, MEGF10, MEGF9, MEP1B

Column: JAH3-13-e035008-s001.pdf-52-MERTK
Genes (32): MFGE8, MGMT, MIA, MMP1, MMP12, MMP3, MPI, MSLN, MSMB, MSR1, MYOC, NAAA, NCAM1, NCAM2, NFASC, NID2, NINJ1, NPTX1, NPTXR, NRCAM, NRP1, NT5E, NUCB2, NUDT2, OBP2B, ODAM, OGN, OSCAR, OSMR, OXT, PAEP, PAM

Column: JAH3-13-e035008-s001.pdf-53-PBLD
Genes (31): PCSK9, PDCD1LG2, PDCD6, PDGFRA, PDGFRB, PEAR1, PIK3IP1, PILRA, PILRB, PLA2G15, PLA2G2A, PLTP, PLXDC1, PLXNB2, PM20D1, PODXL, PON2, PPCDC, PRELP, PROC, PROK1, PRTG, PRTN3, PSG1, PSMD9, PTGDS, PVALB, PVR, PXN, QDPR, QPCT

Column: JAH3-13-e035008-s001.pdf-54-RARRES1
Genes (32): REG1B, RET, RGMA, RNASE3, RNASET2, ROR1, RTN4R, S100P, SCARA5, SCARF1, SCARF2, SCG3, SCGB1A1, SELPLG, SERPINA11, SERPINA12, SERPINA9, SFTPA2, SFTPD, SHMT1, SIGLEC10, SIGLEC5, SIGLEC6, SIGLEC7, SIGLEC9, SIRPA, SIRPB1, SLAMF7, SMOC2, SMPD1, SMPDL3A, SNCG

Column: JAH3-13-e035008-s001.pdf-55-SORCS2
Genes (32): CRIPTO, SPARCL1, SPINK1, SPINK4, SPINK5, SPINK6, SPON1, SSC5D, ST6GAL1, SUSD2, TACSTD2, TBC1D17, TCN2, TEK, TFPI, TFRC, TGFBI, THBS2, THOP1, TIMP3, TIMP4, TLR3, TMPRSS5, TNC, TNFRSF10A, TNFRSF10B, TNFRSF11A, TNFRSF13C, TNFRSF6B, TNFSF12, TNFSF13, TPSAB1

Column: JAH3-13-e035008-s001.pdf-56-TRIM5
Genes (32): AAMDC, ABO, ACE, ACHE, ACP1, ADAMTSL5, ADGRD1, AFAP1, AGT, AHSG, AIF1L, ANXA2, APCS, APOBR, APOC1, APOE, ARHGEF10, TXNDC15, TYRO3, ULBP2, UMOD, VCAN, VEGFA, VMO1, VNN2, VSTM1, VSTM2L, VWC2, WFDC12, WFIKKN1, WFIKKN2, XCL1

Column: JAH3-13-e035008-s001.pdf-57-ARHGEF10
Genes (32): ARHGEF5, ASAH1, ASGR2, ASRGL1, ATXN3, B3GNT7, BCHE, BCL2, BPIFB2, BRSK2, BTD, C1QTNF9, C7, C8B, CD101, CD226, CD300A, CD36, CD80, CDA, CEACAM16, CELSR2, CFH, CFHR2, CFHR4, CFHR5, CHCHD6, CHLSN, CILP, CLEC12A, CLEC4M, CLGN

Column: JAH3-13-e035008-s001.pdf-58-COCH
Genes (31): COL28A1, COL2A1, CPA4, CPB2, CR1, CRELD1, CRISP3, CRYGD, CRYM, CSF2RB, CST1, CTBS, CYB5R2, CYTL1, DAPK2, DBH, DHRS4L2, DRC8, ECHDC3, ECI2, ECM1, EFHD1, EGFLAM, ENPP6, EPPK1, EXTL1, F11, F12, F13B, FAM171B, FAM20A

Column: JAH3-13-e035008-s001.pdf-59-FAM3D
Genes (31): FCAMR, FCN1, FGFBP2, FGFR4, FGL1, FN1, FNDC1, GASK1A, GC, GFRAL, GGACT, GHR, GIMAP7, GIPC3, GM2A, GPHA2, GPIHBP1, GRIK2, GRP, GSN, GSTT2B, HBZ, HDDC2, HGFAC, HMCN2, HRG, HSBP1, HSD17B14, HSDL2, IFI30, IFNAR1

Column: JAH3-13-e035008-s001.pdf-60-IGSF9
Genes (32): C1orf56, C6orf58, IL31RA, ITGA2, ITGBL1, ITIH4, ITPA, KHK, KIAA0319, KLK7, KLKB1, KLRK1, LAMB1, LCN15, LECT2, LILRA6, LPA, LRG1, LRRC37A2, MAN2B2, MANSC4, MBL2, MELTF, MOCS2, MRI1, MST1, MTHFSD, MUC2, NAGPA, NAPRT, NMI, NPHS1

Column: JAH3-13-e035008-s001.pdf-61-NPTX2
Genes (32): OLFM4, PCDH12, PCDHB15, PCSK7, PDIA5, PDZD2, PECR, PENK, PEPD, PER3, PGLYRP2, PGLYRP4, PI16, PINLYP, PLB1, PON1, PROCR, PRR4, PRSS53, PSAPL1, PSCA, PTGR1, PTPRB, PTPRH, PYDC1, REG3G, RIDA, RNASE1, RNASE10, RNASE6, SAA4, SAT2

Column: JAH3-13-e035008-s001.pdf-62-SBSN
Genes (32): SCN4B, SCPEP1, SDK2, SELL, SERPINA4, SERPINE2, SERPINF1, SERPINI1, SGSH, SIGLEC8, SLURP1, SNX15, SOD3, SPAG1, SPINK2, SPINK8, SPRR3, STAB2, STX7, SUGP1, SUSD4, SUSD5, TCN1, TCTN3, TF, TGOLN2, THTPA, TLR1, TMEM132A, TNN, TOR1AIP1, TP53I3

Column: JAH3-13-e035008-s001.pdf-63-TPK1
Genes (29): ACP5, ACP6, ACVRL1, ADA, ADAM15, ADAM22, ADAM23, ADAM8, ADAMTS13, ADAMTS8, ADGRB3, ALDH3A1, ALPP, AMN, AMY2A, AMY2B, ANG, ANGPTL1, ANGPTL3, TPSD1, TREH, TSPAN8, TTF2, UROD, VIT, VNN1, VSIG10, ZFYVE19, ZP3

Column: JAH3-13-e035008-s001.pdf-64-ANGPTL4
Genes (31): ANGPTL7, ANPEP, AOC3, APOH, ARSA, ARSB, ART3, ASAH2, B4GALT1, BLMH, BPIFB1, BST1, BTC, BTN3A2, C1QA, CA12, CA13, CA4, CA5A, CA6, CAPG, CCL13, CCL14, CCL15, CCL16, CCL17, CCL18, CCL23, CCL24, CCL25, CCL3

Column: JAH3-13-e035008-s001.pdf-65-CCL4
Genes (29): CCL5, CCL8, CCN3, CCN4, CCS, CD109, CD14, CD160, CD164, CD177, CD200R1, CD207, CD209, CD244, CD274, CD276, CD300C, CD300E, CD300LF, CD302, CD33, CD38, CD4, CD40, CD55, CD59, CD6, CD70, CDH15

Column: JAH3-13-e035008-s001.pdf-66-CDH6
Genes (30): CDH6, CDHR5, CEACAM1, CEACAM21, CES1, CGREF1, CHGB, CHI3L1, CHIT1, CHL1, CHRDL2, CLEC10A, CLEC5A, CLEC7A, CLMP, CLPS, CLSTN2, CLUL1, CNDP1, CNTN1, CNTN2, CNTN3, CNTN4, CNTN5, CNTNAP2, COLEC12, COMT, CPA2, CPPED1, CPVL

Column: JAH3-13-e035008-s001.pdf-67-CPXM1
Genes (31): CREG1, CRELD2, CRHBP, CRISP2, CRNN, CRTAM, CST3, CST5, CST7, CSTB, CTRB1, CTRC, CTSB, CTSC, CTSD, CTSH, CTSS, CX3CL1, CXCL1, CXCL11, CXCL5, CXCL6, DKK3, DKKL1, DLK1, DPEP1, DPEP2, DPP7, DPT, DSG3, RIGI

Column: JAH3-13-e035008-s001.pdf-68-EDAR
Genes (28): EFNA1, ENPP5, ENPP7, ENTPD5, ERBB2, F7, FAM3B, FAS, FCAR, FCER2, FCGR2A, FCGR2B, FCGR3B, FCN2, FCRL1, FCRL2, FCRL3, FCRL5, FCRL6, FCRLB, FETUB, FGF2, FGF5, FKBP1B, FLRT2, FOLR3, FRZB, FUCA1

Column: JAH3-13-e035008-s001.pdf-69-FUT8
Genes (33): FUT8, GALNT10, GALNT3, GAS6, GBP4, GCNT1, GDF15, GFRA1, GFRA2, GFRA3, GGH, GGT5, GLRX, GNLY, GP6, GPC5, GPR37, GSTA1, GSTA3, GZMB, HAVCR1, HBQ1, HDGF, HNMT, HPCAL1, HPGDS, HS3ST3B1, HSPB1, ICAM1, ICAM3, ICAM5, ICOSLG, IDI2

Column: JAH3-13-e035008-s001.pdf-70-IDUA
Genes (31): IFNGR2, IGF2R, IGFBP3, IGFBP7, IGFBPL1, IL10RB, IL12B, IL12RB1, IL15RA, IL16, IL17D, IL17RA, IL17RB, IL18, IL18R1, IL1R1, IL1R2, IL1RAP, IL1RN, IL2RA, IL32, IL33R, IL34, IL36R, IL4R, IL5RA, IL6R, IL7R, INHBC, ISLR2, ITGB6

Column: JAH3-13-e035008-s001.pdf-71-KAZALD1
Genes (27): KIR3DL1, KLB, KLK10, KLK12, KLK13, KLK14, KLK4, KLK8, KLRD1, KYNU, LAIR1, LAIR2, LAYN, LBP, LEFTY2, LGALS3, LGALS8, LGALS9, LHPP, LILRA2, LILRA5, LILRB1, LILRB2, LILRB5, LRIG1, LRP11, LRPAP1

Column: JAH3-13-e035008-s001.pdf-72-LRRC25
Genes (32): LRRN1, LTBP3, LY6D, LY75, LY9, LYPD3, LYPD8, MATN2, MATN3, MDGA1, MEGF10, MEGF9, MEP1B, MERTK, MFGE8, MGMT, MIA, MMP1, MMP12, MMP3, MPI, MSLN, MSMB, MSR1, MYOC, NAAA, NCAM1, NCAM2, NFASC, NID2, NINJ1, NPTX1

Column: JAH3-13-e035008-s001.pdf-73-NPTXR
Genes (32): NRCAM, NRP1, NT5E, NUCB2, NUDT2, OBP2B, ODAM, OGN, OSCAR, OSMR, OXT, PAEP, PAM, PBLD, PCSK9, PDCD1LG2, PDCD6, PDGFRA, PDGFRB, PEAR1, PGLYRP1, PIK3IP1, PILRA, PILRB, PLA2G15, PLA2G2A, PLTP, PLXDC1, PLXNB2, PM20D1, PODXL, PON2

Column: JAH3-13-e035008-s001.pdf-74-PON2
Genes (32): PPCDC, PRELP, PROC, PROK1, PRTG, PRTN3, PSG1, PSMD9, PTGDS, PVALB, PVR, PXN, QDPR, QPCT, RARRES1, REG1B, RET, RGMA, RNASE3, RNASET2, ROR1, RTN4R, S100P, SCARA5, SCARF1, SCARF2, SCG3, SCGB1A1, SELPLG, SERPINA11, SERPINA12, SERPINA9

Column: JAH3-13-e035008-s001.pdf-75-SERPINA9
Genes (32): CRIPTO, SFTPA2, SFTPD, SHMT1, SIGLEC10, SIGLEC5, SIGLEC6, SIGLEC7, SIGLEC9, SIRPA, SIRPB1, SLAMF7, SMOC2, SMPD1, SMPDL3A, SNCG, SORCS2, SPARCL1, SPINK4, SPINK5, SPINK6, SPON1, SSC5D, ST6GAL1, SUSD2, TACSTD2, TBC1D17, TCN2, TDRKH, TEK, TFPI, TFRC

Column: JAH3-13-e035008-s001.pdf-76-TGFBI
Genes (31): THBS2, THOP1, TIMP3, TIMP4, TLR3, TMPRSS5, TNC, TNFRSF10A, TNFRSF10B, TNFRSF11A, TNFRSF13C, TNFRSF6B, TNFSF12, TNFSF13, TPSAB1, TRIM5, TXNDC15, TYRO3, ULBP2, UMOD, VCAN, VEGFA, VMO1, VNN2, VSTM1, VSTM2L, VWC2, WFDC12, WFIKKN1, WFIKKN2, XCL1

Column: JAH3-13-e035008-s001.pdf-77-AAMDC
Genes (31): ABO, ACE, ACHE, ACP1, ADAMTSL5, ADGRD1, AFAP1, AGT, AHSG, AIF1L, ANXA2, APCS, APOBR, APOC1, APOE, ARHGEF10, ARHGEF5, ASAH1, ASGR2, ASRGL1, ATXN3, B3GNT7, BCHE, BCL2, BPIFB2, BRSK2, BTD, C1QTNF9, C1R, C7, CHLSN

Column: JAH3-13-e035008-s001.pdf-78-C8B
Genes (32): CD101, CD226, CD300A, CD36, CD80, CDA, CEACAM16, CELSR2, CFH, CFHR2, CFHR4, CFHR5, CHCHD6, CILP, CLEC12A, CLEC4M, CLGN, COCH, COL28A1, COL2A1, CPA4, CPB2, CR1, CRELD1, CRISP3, CRYGD, CRYM, CSF2RB, CST1, CTBS, CYB5R2, CYTL1

Column: JAH3-13-e035008-s001.pdf-79-CYTL1
Genes (31): DAPK2, DBH, DHRS4L2, DRC8, ECHDC3, ECI2, ECM1, EFHD1, EGFLAM, ENPP6, EPPK1, EXTL1, F11, F12, F13B, FAM171B, FAM20A, FAM3D, FCAMR, FCN1, FGFBP2, FGFR4, FGL1, FN1, FNDC1, GASK1A, GC, GFRAL, GGACT, GHR, GIMAP7

Column: JAH3-13-e035008-s001.pdf-80-GIPC3
Genes (31): GM2A, GPHA2, GPIHBP1, GRIK2, GRP, GSN, GSTT2B, HBZ, HDDC2, HGFAC, HMCN2, HRG, HSBP1, HSD17B14, HSDL2, IFI30, IFNAR1, IGSF9, IL31RA, ITGA2, ITGBL1, ITIH4, ITPA, KHK, KIAA0319, KLK7, KLKB1, KLRK1, LAMB1, LCN15, LECT2

Column: JAH3-13-e035008-s001.pdf-81-LEG1
Genes (32): C1orf56, LILRA6, LPA, LRG1, LRRC37A2, MAN2B2, MANSC4, MBL2, MELTF, MOCS2, MRI1, MST1, MTHFSD, MUC2, NAGPA, NAPRT, NMI, NPHS1, NPTX2, OLFM4, PCDH12, PCDHB15, PCSK7, PDIA5, PDZD2, PECR, PENK, PEPD, PER3, PGLYRP2, PGLYRP4, PI16

Column: JAH3-13-e035008-s001.pdf-82-PINLYP
Genes (33): PLB1, PON1, PROCR, PRR4, PRSS53, PSAPL1, PSCA, PTGR1, PTPRB, PTPRH, PYDC1, REG3G, RIDA, RNASE1, RNASE10, RNASE6, SAA4, SAT2, SBSN, SCN4B, SCPEP1, SDK2, SELL, SERPINA4, SERPINE2, SERPINI1, SGSH, SIGLEC8, SLURP1, SNX15, SOD3, SPAG1, SPINK2

Column: JAH3-13-e035008-s001.pdf-83-SPINK8
Genes (30): ACP5, ACP6, SPRR3, STAB2, STX7, SUGP1, SUSD4, SUSD5, TCN1, TCTN3, TF, TGOLN2, THTPA, TLR1, TMEM132A, TNN, TOR1AIP1, TP53I3, TPK1, TPSD1, TREH, TSPAN8, TTF2, UROD, VIT, VNN1, VSIG10, VSIG10L, ZFYVE19, ZP3

Column: JAH3-13-e035008-s001.pdf-84-ACVRL1
Genes (30): ADA, ADAM15, ADAM22, ADAM23, ADAMTS13, ADAMTS8, ADGRB3, ALDH3A1, ALPP, AMN, AMY2A, AMY2B, ANG, ANGPTL1, ANGPTL3, ANGPTL4, ANGPTL7, ANPEP, AOC3, APOH, ARSA, ARSB, ART3, ASAH2, B4GALT1, BLMH, BPIFB1, BST1, BTC, BTN3A2

Column: JAH3-13-e035008-s001.pdf-85-C1QA
Genes (30): CA12, CA13, CA4, CA5A, CA6, CAPG, CCL13, CCL14, CCL15, CCL16, CCL17, CCL18, CCL23, CCL24, CCL25, CCL3, CCL4, CCL5, CCL8, CCN3, CCN4, CCS, CD109, CD14, CD160, CD164, CD177, CD200R1, CD207, CD209

Column: JAH3-13-e035008-s001.pdf-86-CD244
Genes (29): CD274, CD276, CD300C, CD300E, CD300LF, CD302, CD33, CD38, CD4, CD40, CD48, CD55, CD59, CD6, CD70, CDH15, CDH6, CDHR5, CEACAM1, CEACAM21, CES1, CGREF1, CHGB, CHI3L1, CHIT1, CHL1, CHRDL2, CLEC10A, CLEC5A

Column: JAH3-13-e035008-s001.pdf-87-CLEC7A
Genes (33): CLEC7A, CLMP, CLPS, CLSTN2, CLUL1, CNDP1, CNTN1, CNTN2, CNTN3, CNTN4, CNTN5, CNTNAP2, COLEC12, COMT, CPA2, CPPED1, CPVL, CPXM1, CREG1, CRELD2, CRHBP, CRISP2, CRNN, CRTAM, CST3, CST5, CST7, CSTB, CTRB1, CTRC, CTSB, CTSC, CTSD

Column: JAH3-13-e035008-s001.pdf-88-CTSH
Genes (30): CTSH, CTSS, CX3CL1, CXCL1, CXCL11, CXCL5, CXCL6, DKK3, DKKL1, DLK1, DPEP1, DPEP2, DPP7, DPT, DSG3, EFNA1, ENPP5, ENPP7, ENTPD5, ERBB2, F7, FAM3B, FAS, FCAR, FCER2, FCGR2A, FCGR2B, FCGR3B, FCN2, RIGI

Column: JAH3-13-e035008-s001.pdf-89-FCRL2
Genes (29): FCRL3, FCRL5, FCRL6, FCRLB, FETUB, FGF2, FGF5, FKBP1B, FLRT2, FOLR3, FRZB, FUCA1, FUT8, GALNT10, GALNT3, GAS6, GBP4, GCNT1, GDF15, GFRA1, GFRA2, GFRA3, GGH, GGT5, GLRX, GNLY, GP6, GPC5, GPR37

Column: JAH3-13-e035008-s001.pdf-90-GSTA1
Genes (31): GSTA3, GZMB, HAVCR1, HBQ1, HDGF, HNMT, HPCAL1, HPGDS, HS3ST3B1, HSPB1, ICAM1, ICAM3, ICAM5, ICOSLG, IDI2, IDUA, IFNGR2, IGF2R, IGFBP3, IGFBP7, IGFBPL1, IL10RB, IL12B, IL12RB1, IL15RA, IL16, IL17D, IL17RA, IL17RB, IL18, IL18R1

Column: JAH3-13-e035008-s001.pdf-91-IL19
Genes (31): IL1R2, IL1RAP, IL1RN, IL2RA, IL32, IL33R, IL34, IL36R, IL4R, IL5RA, IL6R, IL7R, INHBC, ISLR2, ITGB6, KAZALD1, KIR3DL1, KLB, KLK10, KLK12, KLK13, KLK14, KLK4, KLK8, KLRD1, KYNU, LAIR1, LAIR2, LAYN, LBP, LEFTY2

Column: JAH3-13-e035008-s001.pdf-92-LGALS3
Genes (31): LGALS8, LGALS9, LHPP, LILRA2, LILRA5, LILRB1, LILRB2, LILRB5, LRIG1, LRP11, LRPAP1, LRRC25, LRRN1, LTBP3, LY6D, LY75, LY9, LYPD3, LYPD8, MATN2, MATN3, MDGA1, MEGF10, MEGF9, MEP1B, MERTK, MFGE8, MGMT, MIA, MMP12, MPI

Column: JAH3-13-e035008-s001.pdf-93-MSLN
Genes (31): MSMB, MSR1, MYOC, NAAA, NCAM1, NCAM2, NFASC, NID2, NPTX1, NPTXR, NRCAM, NRP1, NT5E, NUCB2, NUDT2, OBP2B, ODAM, OGN, OSCAR, OSMR, OXT, PAEP, PAM, PBLD, PCSK9, PDCD1LG2, PDCD6, PDGFRA, PDGFRB, PEAR1, PGLYRP1

Column: JAH3-13-e035008-s001.pdf-94-PIK3IP1
Genes (32): PILRA, PILRB, PLA2G15, PLA2G2A, PLTP, PLXDC1, PLXNB2, PM20D1, PODXL, PON2, PPCDC, PRELP, PROC, PROK1, PRTG, PRTN3, PSG1, PSMD9, PTGDS, PVALB, PVR, PXN, QDPR, QPCT, RARRES1, REG1B, RET, RNASE3, RNASET2, ROR1, RTN4R, S100P

Column: JAH3-13-e035008-s001.pdf-95-SCARA5
Genes (31): SCARF1, SCARF2, SCG3, SCGB1A1, SELPLG, SERPINA11, SERPINA12, SERPINA9, SFTPA2, SFTPD, SHMT1, SIGLEC10, SIGLEC5, SIGLEC6, SIGLEC7, SIGLEC9, SIRPA, SIRPB1, SLAMF7, SMOC2, SMPD1, SMPDL3A, SNCG, SORCS2, SPARCL1, SPINK1, SPINK4, SPINK5, SPINK6, SPON1, SSC5D

Column: JAH3-13-e035008-s001.pdf-96-ST6GAL1
Genes (32): CRIPTO, SUSD2, TACSTD2, TBC1D17, TCN2, TEK, TFPI, TFRC, TGFBI, THBS2, THOP1, TIMP3, TIMP4, TLR3, TMPRSS5, TNC, TNFRSF10A, TNFRSF10B, TNFRSF11A, TNFRSF13C, TNFRSF6B, TNFSF12, TNFSF13, TPSAB1, TRIM5, TXNDC15, TYRO3, ULBP2, UMOD, VCAN, VEGFA, VMO1

Column: JAH3-13-e035008-s001.pdf-97-VNN2
Genes (32): AAMDC, ABO, ACE, ACHE, ACP1, ADAMTSL5, ADGRD1, AFAP1, AGT, AHSG, AIF1L, ANXA2, APCS, APOBR, APOC1, APOE, ARHGEF10, ARHGEF5, ASAH1, ASGR2, ASRGL1, ATXN3, B3GNT7, BCHE, BCL2, VSTM1, VSTM2L, VWC2, WFDC12, WFIKKN1, WFIKKN2, XCL1

Column: JAH3-13-e035008-s001.pdf-98-BPIFB2
Genes (32): BRSK2, BTD, C1QTNF9, C1R, C7, C8B, CD101, CD226, CD300A, CD36, CD80, CDA, CEACAM16, CELSR2, CFH, CFHR2, CFHR4, CFHR5, CHCHD6, CHLSN, CILP, CLEC12A, CLEC4M, CLGN, COCH, COL28A1, COL2A1, CPA4, CPB2, CR1, CRELD1, CRISP3

Column: JAH3-13-e035008-s001.pdf-99-CRYGD
Genes (29): CRYM, CSF2RB, CST1, CTBS, CYB5R2, CYTL1, DAPK2, DBH, DHRS4L2, DRC8, ECHDC3, ECI2, ECM1, EFHD1, EGFLAM, ENDOU, ENPP6, EPPK1, EXTL1, F11, F12, F13B, FAM171B, FAM20A, FAM3D, FCAMR, FCN1, FGFBP2, FGFR4

Column: JAH3-13-e035008-s001.pdf-100-FGL1
Genes (32): FN1, FNDC1, GASK1A, GC, GFRAL, GGACT, GHR, GIMAP7, GIPC3, GM2A, GPHA2, GPIHBP1, GRIK2, GRP, GSN, GSTT2B, HBZ, HDDC2, HGFAC, HMCN2, HRG, HSBP1, HSD17B14, HSDL2, IFI30, IFNAR1, IGSF9, IL31RA, ITGA2, ITGBL1, ITIH4, ITPA

Column: JAH3-13-e035008-s001.pdf-101-KHK
Genes (32): C1orf56, C6orf58, KIAA0319, KLK7, KLKB1, KLRK1, LAMB1, LCN15, LECT2, LILRA6, LPA, LRG1, LRRC37A2, MAN2B2, MANSC4, MBL2, MELTF, MOCS2, MRI1, MST1, MTHFSD, MUC2, NAGPA, NAPRT, NMI, NPHS1, NPTX2, OLFM4, PCDH12, PCDHB15, PCSK7, PDIA5

Column: JAH3-13-e035008-s001.pdf-102-PDZD2
Genes (32): PECR, PENK, PEPD, PER3, PGLYRP2, PGLYRP4, PI16, PINLYP, PLB1, PON1, PROCR, PRR4, PRSS53, PSAPL1, PSCA, PTGR1, PTPRB, PTPRH, PYDC1, REG3G, RIDA, RNASE1, RNASE10, RNASE4, RNASE6, SAA4, SAT2, SBSN, SCN4B, SCPEP1, SDK2, SELL

Column: JAH3-13-e035008-s001.pdf-103-SERPINA4
Genes (32): SERPINE2, SERPINF1, SERPINI1, SGSH, SIGLEC8, SLURP1, SNX15, SOD3, SPAG1, SPINK2, SPINK8, SPRR3, STAB2, STX7, SUGP1, SUSD4, SUSD5, TCN1, TCTN3, TF, TGOLN2, THTPA, TLR1, TMEM132A, TNN, TOR1AIP1, TP53I3, TPK1, TPSD1, TREH, TSPAN8, TTF2

Column: JAH3-13-e035008-s001.pdf-104-UROD
Genes (5): VIT, VNN1, VSIG10, ZFYVE19, ZP3

Column: JAH3-13-e035008-s001.pdf-105-Exposure
Genes (43): ACP5, ACP6, ACVRL1, ADA, ADAM15, ADAM22, ADAM23, ADAMTS13, ADAMTS8, ADGRB3, ALDH3A1, ALPP, AMN, ANG, ANGPTL1, ANGPTL4, ANGPTL7, ANPEP, AOC3, APOH, ARSA, ARSB, ART3, ASAH2, B4GALT1, BLMH, BPIFB1, BST1, BTC, BTN3A2, C1QA, CA4, CA5A, CA6, CAPG, CCL13, CCL14, CCL15, CCL16, CCL17, CCL18, CCL23, CCL24

Column: JAH3-13-e035008-s001.pdf-106-CCL25
Genes (45): CCL3, CCL8, CCN3, CCN4, CCS, CD109, CD14, CD160, CD164, CD177, CD200R1, CD207, CD209, CD244, CD274, CD276, CD300C, CD300E, CD300LF, CD302, CD33, CD38, CD4, CD40, CD55, CD6, CD70, CDH15, CDH6, CDHR5, CEACAM1, CEACAM21, CES1, CGREF1, CHGB, CHI3L1, CHIT1, CHL1, CHRDL2, CLEC10A, CLEC5A, CLEC7A, CLMP, CLPS, CLSTN2

Column: JAH3-13-e035008-s001.pdf-107-CLUL1
Genes (45): CNDP1, CNTN1, CNTN2, CNTN3, CNTN4, CNTN5, CNTNAP2, COLEC12, COMT, CPA2, CPPED1, CPVL, CPXM1, CRELD2, CRHBP, CRISP2, CRNN, CRTAM, CST3, CST5, CST7, CSTB, CTRB1, CTRC, CTSC, CTSD, CTSH, CTSS, CX3CL1, CXCL1, CXCL11, CXCL5, CXCL6, DKKL1, DLK1, DPEP1, DPEP2, DPP7, DSG3, EFNA1, ENPP5, ENPP7, ENTPD5, ERBB2, RIGI
